Paper: PMC4683444
Gene lists read by software from the paper's tables and supplementary files (Rummagene). Names were converted to human gene symbols, whatever the organism studied; row order is not kept.

Column: srep18494.nxml--Protein
Caption: values for total of 21 proteins belonging to the circuits selected by the predictor (**Table 3**)  Phosphorylation summary per protein. Mean ratios per gene were computed using its phosphosites’ phosphorylation ratios and a ratio cutoff was applied to define hyperphosphorylation (hyperP) and dephosphorylation (deP) states or no change over the threshold (NC)ADCY2SPECC1LATP2A2ADCY9AKT1PDPK1DFFAICAM1IKBKBNFKB2PRKAA1PRKAA2STAT3TRAF2MAPK1MAP2K2MAPK3MITFRAF1TP53
Genes (20): ADCY2 ADCY9 AKT1 ATP2A2 DFFA ICAM1 IKBKB MAP2K2 MAPK1 MAPK3 MITF NFKB2 PDPK1 PRKAA1 PRKAA2 RAF1 SPECC1L STAT3 TP53 TRAF2
